Paper: PMC13558603
Source: Rummagene, which extracts columns of genes from supplementary tables. Genes are given as human symbols even where the study used another organism, and not in the table's order.

Column: 41467_2026_76459_MOESM1_ESM.pdf-2-CD244
Genes (20): LAG3, HAVCR2, PDCD1, IFNG, KIR3DL3, GZMB, KLRC1, KIR2DL2, FCGR3A, PRF1, KIR3DL2, TIGIT, KLRG1, KIR2DL3, TNF, ITGB2, GAPDH, CD96, KIR3DL1, KLRB1

Column: 41467_2026_76459_MOESM4_ESM.xlsx-Fig_2a-c_f_h_j_n-q-Fig_2a
Genes (11): CCL7, CCL8, CCL1, CXCL12, CXCL14, CXCL1, CXCL2, CCL2, CXCL16, CCL5, CXCL9

Column: 41467_2026_76459_MOESM4_ESM.xlsx-Fig_6a-c_e_g_h-i-Unnamed_1
Genes (26): KIR3DL3, NCR1, CD244, KLRB1, PDCD1, CD96, FCGR3A, KLRC1, KLRG1, TNF, HAVCR2, CD226, NCR2, KIR2DL2, KIR2DL3, KIR3DL2, NCR3, ITGB2, LAG3, KLRK1, IFNG, TIGIT, KIR3DL1, PRF1, GZMB, KLRC2
